Paper: PMC7203693
Gene lists read by software from the paper's tables and supplementary files (Rummagene). Names were converted to human gene symbols, whatever the organism studied; row order is not kept.

Column: ao0c00057.nxml--gene_name
Caption: 55 nodes of protein targets were connected with α-mangostin and AMG through 68 edges (**Table 4**)  Protein Annotation for the Predicted TargetsaCP1B1KPYMMAO-BERG7ACHEPDE4BPDE4DCOX-2TPH1AK1C2PDE5AACADMSRCNOS2COX-1CD1DCLK1HASPCATACRATPDE10PIRCES1CDK5SMPD2MMP16MMP9MDM2BCL2CDK4FASMCL1BCHENOS1FKB1AAK1C3CD1ANQO1C43BPPTGR2RAGECALRLPIM2CETPGSK3 βBACE1PDE9AHMGCRSNCASRD5A1A2aA β A4MMP13MMP8ALOX12
Genes (39): MMP13 ACHE SNCA CETP ALOX12 CLK1 CES1 MCL1 BCHE SRC PDE9A SRD5A1 HMGCR BACE1 TPH1 CDK5 PIM2 FAS PDE4B PTGS2 PIR ACADM BCL2 PDE4D MDM2 NOS2 MAOB MMP8 MMP16 CRAT PDE5A PTGR2 SMPD2 MMP9 NQO1 CDK4 CD1A NOS1 CD1D
